Paper: PMC10228738 (part 1 of 2)
Source: Rummagene, which extracts columns of genes from supplementary tables. Genes are given as human symbols even where the study used another organism, and not in the table's order.

Column: Table_2.xlsx-DEG_Cluster1_organoid-GENES
Caption: Click here for additional data file
Genes (273): HSPB6, PPARG, FXN, MXI1, NEK2, ASF1B, PDLIM1, CYP20A1, QSOX1, KLHL5, DSG2, TPT1, CCNY, MPV17L, WDR45B, ZNF480, S100A6, CALB1, GCLM, PSAP, CA9, ANXA2, LAPTM4A, TM9SF3, CDC27, METTL8, TPI1, ARLN, ZNF738, KIF20B, DNALI1, LHFPL5, ZNF829, RHOU, DDIT4, ATP1A1, HSPA5, ASTN2, TIGD1, SPINT2, TSPAN1, FAM111B, DUSP1, TMPO, ID1, RBPJ, PPP1CB, ORAI2, CDC20, DSP, TFF3, HMGB2, CSTB, TK1, RAB25, DDR1, MXD1, MAB21L3, FGFBP1, CYSTM1, TSPO, S100A4, RAB3IP, KLK1, SLC2A1, SECTM1, ERBB3, STMN1, HHLA2, TMEM54, DMBT1, ITGB4, TMED10, NUDT9, HPGD, F5, ENTPD1, SRGAP2B, KRT8, RIOK3, GAPDH, BNIP3L, TMEM212, CCNB1, COL3A1, GPI, ALCAM, FER, KRT19, SLC44A4, BTG1, HLA-C, TFPI2, CAV2, CDK1, MRPS6, CHURC1, ARPC3, DNAL1, KRT18, PERP, BTF3, IGFBP5, ZNF621, TUBB, HSPA8, PFDN5, SLC67A1, PLEKHA5, SLCO4A1, P4HA1, UBC, CEP152, H1-2, RRM2, MCM7, ZNF471, INSIG2, NDRG1, EZR, MDM4, MYH9, RAB3B, JUP, TOP2A, EIF3F, CLDN3, LEPR, COL1A1, LAMA3, RNF149, BTBD16, ESCO2, FTH1, IGFBP3, PSCA, TMEM45B, HSPB1, SLC5A3, CD70, SCD, ALDH18A1, ATP1B1, NFX1, KLK10, LAMB3, CKS2, TACC3, TCTN1, BHLHE40, SDC1, FOS, ADIRF, BCL6, MYL12B, ERO1A, S100A10, S100A16, ASS1, TAGLN2, CLDN4, ABHD2, PRR11, NEK11, AHNAK, LGALS4, KCNK1, MUC1, FXYD3, MMP28, ALDOA, OAS1, PTTG1IP, TMBIM1, GCNT3, FDFT1, TFF2, BRIP1, COL1A2, ERVW-1, MALL, SP100, PRR15, EEF1A1, TMSB4X, KREMEN1, AAK1, KDM1A, PGK1, UBE2C, NCAPH, CTNNA1, GPRC5C, DDHD1, DHRS3, MKI67, ODF2L, FHL2, ASPM, CENPM, EIF4A2, KDELR1, XAF1, SARAF, ENO1, KLK7, ZNF426, RNASE4, TSPAN8, PRDX1, ACADSB, S100A14, CFLAR, FOSB, CCNG2, MCPH1, IER2, SAA2, ITGA6, RPL18, AQP3, XRCC2, TSC22D1, APP, RHOC, PLK1, NXNL2, NUSAP1, TRIB2, DCUN1D5, LGALS3, FLVCR1, CAPN5, MYORG, ZNF37A, GPRC5A, FTL, H4C3, CTSC, SYNGR2, NET1, CCNA2, SAT1, PNMA1, TRIM31, UBE2S, ALDOC, ADH4, CD9, FBXO7, PCNA, SLC6A8, VIM, INSIG1, RNF213, LDHA, ALPP, TXNIP, TUBA1C, SERTAD2, HLA-B, POTEC, TUBA1B, CLIC1, APOL6, TSC22D4, TPPP3, TMBIM6, ARF1, CYP2S1, ANK1, TNIP1, TOB1

Column: Table_2.xlsx-DEG_Cluster2_organoid-GENES
Caption: Click here for additional data file
Genes (477): LAMB3, ACTL6A, ERH, SLC5A3, ABCE1, CYP3A5, CCNA2, KDM5B, HMGB1, ANXA1, PNRC1, LAMA5, PCLAF, MCM3, HPRT1, KIF23, KLK7, DLGAP5, HMGN2, HHLA2, UBE2N, CENPE, PLK3, BUB1, NUCKS1, TPX2, KLHL5, MCM2, CCNB1, CKLF, CCT4, JUND, SNRPF, NEK2, MRPL18, LPCAT4, RNF149, ALDH1A1, KMT2E, DTYMK, NUCLEOLIN, SSBP1, FTH1, NUSAP1, SCD, PHB1, RFC3, BIRC5, VEGFA, PAICS, XRCC2, AURKB, WSB1, SLC2A1, PTDSS1, KIF2C, ILF2, CSE1L, GPI, GMNN, PBK, YWHAB, RNF145, TXNIP, XPO1, UBE2C, RHBDF1, SEMA4B, HNRNPA2B1, GOT2, AURKA, CRKL, CRIP2, ST3GAL1, IGFBP6, FEN1, STC2, MRPS6, ZNF480, ULK1, MRPL3, SIGMAR1, KDM5C, SECTM1, MDH2, ZNF471, NPM1, SFPQ, NOP58, P4HA1, TMBIM1, SLC25A39, ATP5F1A, GSN, CKS2, HSPB6, RCC2, DNAJC9, CHCHD2, ILF3, MCM7, PSMG1, ASPM, BRCA1, KIF20B, GLRX, NOLC1, PTTG1, POTEC, TTC3, ATAD2, CKAP5, ZNF37A, CFLAR, SREBF1, CREB3L1, ANLN, MAFF, HSP90AB1, PTMA, P4HA2, HNRNPAB, IPO7, SLC25A3, TJP3, EHD2, CALML4, ENO2, CCT7, RNF213, COL6A1, IL32, STMN1, LGALS3, ELF3, DHFR, RPL22L1, RANBP1, MSH2, PSMA7, SLC6A8, SAPCD2, MKI67, FKBP4, MMP2, CCT5, HMGB2, SSRP1, CD55, TRIP10, EIF4A2, NCAPD3, LSM5, BUB1B, AKAP9, HSPE1, KCMF1, GADD45B, LGALS1, NAA50, SH3BGRL3, CACYBP, NEK11, LSM4, LYAR, FOXM1, RPL7, DDHD1, ATP1B3, CDK1, EIF1AX, SLCO4A1, DHX9, HSP90AA1, NDRG1, HNRNPA3, DKC1, CDKN1C, PSMD1, PARK7, ZWINT, ACTB, UBE2S, PCNA, ERO1A, SNRPE, MAD2L1, BNIP3L, HNRNPM, DMBT1, NDUFAB1, CDA, MKNK2, SERBP1, GGCT, HLA-A, CKAP2, CENPU, ATP5F1B, PRSS8, SPARC, TTK, NUF2, PNPLA2, TUBG1, DYNC2I2, HNRNPA1, HSPA8, ESCO2, TROAP, MICOS10, SAA2, ADH4, BTG3, NPEPPS, NDC80, DHRS3, SIVA1, TFPI2, PRC1, RHEB, TSC22D1, SRSF2, ARL6IP1, LEPR, NSD2, MINDY2, SRSF3, CHD2, LDHB, S100P, DUT, VRK1, BMP4, TMPO, CBX3, JUP, RAD51AP1, CEP55, SMC3, HMGA1, PSMA1, SMC1A, PSIP1, NIBAN2, BHLHE40, RBPMS, TSPAN3, MDM4, MAPK15, RBBP7, PLAC8, GPRC5A, MSMO1, ADM, MYRF, MDH1, SNCG, PSCA, TRAP1, TOMM40, TMEM106C, S100A2, ATP5MF, DDX39A, H1-2, ODF2L, GLO1, NDC1, TUBB, DNMT1, SLBP, GINS2, UQCRFS1, H4C3, CREBRF, PSAT1, CCNY, TSPAN8, SRSF7, UBE2T, SNRPB, CYCS, POLD2, PRKDC, SKA2, UBB, HMGN1, ACSS2, ATP5PD, GSTP1, PPIA, GGH, TCOF1, TUFM, CHAF1A, NFX1, ATP5MC1, MUC4, GSTM4, IFITM2, YWHAE, CDKN3, KRT19, CA9, AHNAK, MRPL37, COL1A1, HAT1, DDIT4, ATP5IF1, FER, WDR45B, NCAPD2, TNFSF9, TFF2, HNRNPD, EIF1, SP100, CCT2, CCNB2, HSPD1, C1QBP, NASP, TUBA1C, TMEM59, RACGAP1, MYO6, CCT6A, F5, YBX1, PPIF, FXYD3, SNRPD1, CHCHD10, TPM3, TACC3, NT5DC2, NFKBIA, MTHFD1, SLC25A29, GOT1, MRPS15, PTTG1IP, MZT1, YPEL3, BCL6, RRM2, XRCC6, SLC38A2, ECT2, CS, PARP1, TOP2A, MXD1, TIMP3, YWHAQ, TUBA1B, DNAL1, RRM1, TRIB2, PTGES3, MT2A, TMC4, ERBB3, TMSB4X, MYC, MCM5, CAMK2N1, MAB21L3, CDC20, TPPP3, PSMA3, HNRNPU, RAD21, DHCR24, MCM6, H2AZ2, CENPF, MUC1, LRP1, BUB3, HMMR, FBL, SLC25A5, MTCH2, EFNA1, MYBL2, HILPDA, DBI, RAN, TRA2B, COX5A, MELK, CDCA5, IGFBP3, ANP32E, USP1, TK1, MGST1, MYH14, ATP5PO, FKBP1A, XAF1, EZR, ALDOC, SRP9, ITGB4, TFF3, FANCI, IER5L, APOL6, ATP5MC3, RANGAP1, PYGB, ANP32B, FOSL2, SLC44A4, PSMD11, NOP56, JPT1, MCM4, NDUFS6, TFDP1, PLXNB2, HK2, LAMA3, SLIRP, PLOD2, RASSF5, CLDN4, SMC4, NCAPG2, TCTN1, UNG, MPV17L, EEF1B2, INSIG2, FABP5, KNSTRN, MIS18A, QSOX1, RIOK3, OLFM4, TIMP1, ALDH18A1, NME1, ARHGAP11A, CYP2S1, ALDOA, PLAT, CCDC28A, ASS1, PLK1, LBR, H2AZ1, TIGD1, TUBB4B, SYNCRIP, DEK, ASF1B, KIF11, ITGB1, PA2G4, SMC2, XRCC5, HNRNPR, F3, CYC1, TCP1, ACTG1, DNM2, ADIRF, COL3A1, CKS1B, TMEM212, RBPJ

Column: Table_2.xlsx-DEG_Cluster3_organoid-GENES
Caption: Click here for additional data file
Genes (771): RPS3, HMGCS1, RNF145, NUCKS1, OXA1L, TRIM2, MMP28, FKBP14, GNB5, COX7A2, PRDX1, SLC25A5, MDH2, NDUFB9, NDUFB6, PTGR1, METTL8, APOL6, PGAM1, STT3B, CDK5RAP3, RPL24, SSR1, ADAT1, COX7B, PGK1, CCT7, ISCU, LDHB, CUTA, PLP2, MDH1, CLTA, INSIG1, PCNA, CNN2, GHITM, MRPL10, H1-2, KLK7, ALPP, MLEC, VPS53, RPL4, FAM111B, RAB7A, LRRC74B, MRGBP, DHX40, MYC, MDM4, KREMEN1, MCPH1, CS, TMEM14C, LSM4, PSCA, LYZ, COL1A2, FGFBP1, INAFM1, PPT1, HSPA5, KHDRBS1, RTN3, PABPC1, CRTAP, ECH1, CYC1, HNRNPUL1, TMEM258, PSMG2, CTNNB1, RNF149, RAB25, APP, TCEA3, FBP1, PXMP4, KRT18, GSTP1, BNIP3L, SELENOH, NDUFS6, APRT, MT2A, FTH1, AGR3, SLC67A1, HMGB1, LGALS1, RPS18, CNBP, AHSA1, XBP1, ENO1, SRP9, RNF213, MCFD2, VPS25, CYSTM1, PSMA3, LSM5, OCIAD2, IL6ST, UQCRC2, ATP5IF1, SSU72, BAIAP3, TOMM22, ALCAM, NDUFAB1, GOT2, SLC12A2, ATP6V1F, BET1, HSPB6, RPS12, PTGES3, B4GALT5, TIGD1, NDUFA3, RPS14, MYO9B, EIF4H, SYNGR2, HSD17B12, PUM1, HNRNPK, CEBPZ, ANXA2, RHOU, RPL12, SREBF1, WDR1, TMEM238, SNX6, SNRNP70, EMP2, RPS25, LYST, CEP152, PRDX3, ANP32E, RNF220, ATP5F1D, AAMP, GIPC1, RPL7A, TPI1, LAMP1, VOPP1, SHISA9, NXNL2, ODF2L, ARF1, RAD21, IVNS1ABP, CCNG2, ZNF480, MYORG, ATP5PD, ATP5MC1, RPS6, ADIRF, MRPS34, GLO1, EHF, SNRPF, UQCRC1, SLC25A29, CHMP2A, IER2, TUFM, CLDN4, UBE2D2, LRRC58, RBBP7, FHL2, SKP1, PSMD6, GJC1, CTSD, TFDP2, ARPP19, EEF1G, ATP5PO, ITGA6, EEF1B2, TMEM106C, COX17, COL1A1, PFDN5, AP1G1, GOLM1, POTEC, GPX2, PPP2R1A, NPM1, TPPP3, ALDH3A2, EPHX1, PNP, RPLP1, HSPD1, NDUFV2, FOXQ1, CAV2, BTBD16, CYP20A1, ERCC6L2, H3-3B, EIF3K, SDC1, CNOT11, TUBA1B, NDUFA8, ITGB4, RPL10, MAPK1, FAM227A, CD70, SERPINE2, IER3, ENTPD1, XRCC6, NFX1, EIF2AK1, HNRNPAB, NHSL3, S100A16, MACROH2A1, PTBP1, RPL18, RPL8, FOSB, OAS1, UNG, FAT1, BLCAP, CRIP1, CD9, ZNF664, UBXN1, XIAP, GOLM2, MYL12B, BBLN, LPP, ANP32B, TMEM256, PSMA1, NDUFS8, CNOT8, COPZ1, ANO6, TMBIM6, MTCH2, SNRPD3, MCL1, TAGLN2, CSDE1, GADD45A, SLC39A1, BTF3, FDFT1, NARS1, FECH, NDUFA13, CDC42EP4, YTHDF2, CALM1, HLA-B, CLDN7, IMP4, EIF3E, CTSH, SAMM50, SQLE, SOD1, SFRP1, HNRNPD, PSMB2, TMSB4X, PDP2, RPS10, ARL6IP5, ACTR3, ATP5PF, PDLIM1, HSD17B11, USO1, COX4I1, KDM1A, PARK7, CHMP5, FXN, ARFGEF1, ABHD18, TCP1, MYH9, RCN1, ADH4, DNAJB1, TTC14, TAX1BP1, GDI2, STS, SFT2D1, GAPDH, S100A10, SERP1, TIMP1, CXXC5, RPL15, TFF3, ASS1, RPS27A, RCN2, HMGA1, SDHB, NBEAL2, SRI, ZNF426, SLC16A1, FTL, HDGF, NDRG1, KLHL5, RPS3A, CLIC1, DUSP6, RPL5, FOXC1, LBR, RAB3B, TSC22D1, SFPQ, MANF, GALNT1, UQCR11, TSPAN1, ECHS1, LAMA5, CDC27, EPCAM, ATP5MG, MRPL3, STMN1, GCLM, TFPI2, PHB2, HPGD, SELENOF, NDUFS5, RPS5, COX8A, IGFBP5, RPL13A, TOP2A, PYGL, CTSC, NDUFB8, KLK1, DCN, UBC, TIMM17A, SRGAP2B, ACTR2, PRR13, REEP5, ETHE1, ODAD1, ATP5F1C, UQCRFS1, TST, SEC23IP, LETMD1, FOS, POMP, NHERF1, RPL27A, RPS4X, CLDN1, MRPL34, SPARC, ZNRF1, RAB13, TUBB4B, CHRAC1, PLPP5, DDX5, IFITM2, ACTB, NQO1, RPS17, EIF4G2, SRP14, SLC5A3, FAM169A, SLC2A1, NDUFA6, HSP90AB1, CAMTA1, CARHSP1, MRPL42, PTTG1IP, ANXA1, DCUN1D5, RPS19, ATP5PB, C1QBP, CCNC, MRFAP1, BMP4, GBP4, CALM2, RPL27, HADHA, YWHAE, IDH1, BTG1, COX6A1, SCD5, TCTN1, S100A6, NEK11, PPIA, ADD3, PSMD7, EIF3F, SCD, PYCR1, RACK1, ABCD3, TPST2, ATP2A2, AKAP1, ARPC5, PSMD8, NUDT9, IRF2BP2, TMEM212, AZIN1, MALL, YBX1, PRR15, TPD52, HNRNPA2B1, S100A14, IRGQ, ALDH2, RAD23A, TTLL12, PCOLCE, SCP2, ODC1, AKR1C3, SSBP1, RPL9, VDAC2, FABP5, FXR1, KIF5B, CALB1, TERF1, USP14, ULK1, RAB3IP, MRPL14, ACTG1, MGST2, DDHD1, DYNC1H1, UBA1, RPL11, TMED10, RPL22, PNMA1, HNRNPF, GNG5, FKBP1A, DENR, NDUFA5, STAG2, ID3, HHLA2, CLDN3, HOOK3, H2AZ1, TPM3, MAP3K20, PUF60, NDUFA2, HMGXB3, SSRP1, RPS7, DUSP1, H2BC12, KLF3, ORAI2, TYW3, TRAF4, CRIPT, TMED9, UBB, RPL19, PEBP1, METTL21A, CLPX, ACADSB, ATP5MC3, NDUFB7, TMED2, SP100, BRI3, SYTL1, CAPRIN1, ANLN, GGH, GK5, COX5A, ZNF395, P4HA1, CCDC47, SERTAD2, AAK1, EIF3H, PSAP, AURKAIP1, NDUFS3, CAPN5, TPT1, NMU, RAB10, SUCLG1, H1-0, IFT57, PFN2, F5, NACA, SSR2, ALDH1A1, FBXO7, RPS9, MPC1, ZNF37A, KRT19, RPL7, HSPB1, CLEC2D, NAA50, MMP2, MYO1E, EEF1A1, FLVCR1, OLA1, SARAF, CA9, MARCKSL1, COL3A1, MAL2, MUC1, ATP5F1B, POTEM, ANK1, TAF7, RPL3, RHOA, EEF1A2, YWHAB, ALDOA, SOD2, HLA-C, POLH, EHD2, JPT1, TOB1, PSMB1, ADAR, ROMO1, RPL6, PAPOLA, ZNF703, HSP90AA1, ARLN, RPL23A, AQP3, TSPAN13, LGALS3BP, ATP5F1A, RHBDF1, VIM, INPP1, KDELR1, CD63, GOLGA5, ZNF621, RPS16, TFG, ANXA3, FXYD3, COX5B, PNPLA3, H1-10, SRSF7, ANXA4, TM9SF3, GPX1, ERVW-1, HAUS2, RPLP0, CHCHD2, XAF1, ATP5MC2, ASTN2, ZFP36, MPG, MYL6, PTPN14, HNRNPA1, MGST1, LSM2, SFN, SAA2, S100A4, PPARG, ILF2, PERP, LAPTM4A, ATP1A1, CANX, CAP1, CHCHD10, OAZ1, HNRNPA3, PRR11, PLAT, APEH, SPINT2, SH3BGRL, DCAF13, SLIRP, BCKDHA, LEPR, AHNAK, ACER3, YWHAQ, MPZL2, TMBIM1, SNRPB, SERINC3, DNALI1, RPL10A, ANO9, KRT8, NDUFS7, RNASE4, EID1, CFLAR, MUC4, NIPSNAP1, PSMB4, ENSA, ACBD3, NDUFB5, PPP1R1B, PAIP2, CSTB, SEC61B, SLMAP, XRCC2, TSPO, TKT, RAC1, FER, GORASP2, CHURC1, TSPAN8, DEGS2, UQCRB, NET1, PPP1CC, AGR2, RPLP2, NUCLEOLIN, HNRNPM, AP1M2, TECR, CAB39, DBI, ZNF471, CYCS, FBXO44, GNL3L, RHOC, PRDX2, ERBB3, TMEM54, EIF3L, FBLIM1, SEC13, MRPS15, COX6C, RAN, ID1, NUTF2, ALPK1, CENPM, PHLDA1, MYL12A, PSMA6, TRIM27, LGALS4, VDAC3, LHFPL5, RARRES1, CCT4, CDKN1A, PAICS, SEC11A, RPS20, H4C3, ASCC1, BCAP31, NXPE3, ADI1, PFKFB3, ATP1B3, HSP90B1, SPG21, RPL14, PHB1, NDUFA7, RPS8, SEC23B, TMEM147, DDR1, PLEKHA5, KLK10, MAB21L3, SNU13, BST2, EEF2, ANO1, LDHA, UBE2L3, ZNF829, CYB5B, IARS2, CTNNA1, ATRX, FBL, HNRNPU, IGFBP3, MRPL15, ASB4, CCNL2, DSTN, PTBP3, RPS27L, NCAPH, SIGMAR1, CHPF, ARPC3, ABHD2, SLC25A3, RPS2, RPL13, PTMA, HSPA8

Column: Table_2.xlsx-DEG_Cluster4_caf-GENES
Caption: Click here for additional data file
Genes (708): CCL2, ZC3HAV1, MRPS6, BPNT2, SDC2, RAC2, NR1D1, STC2, PLAU, ASPN, SRSF1, FGFR1OP2, BRI3, DECR1, PTX3, CALD1, P4HB, NPTX1, RPL35A, CD248, MCL1, INHBA, CXCL2, TBX3, TNRC6B, MYL9, SLC7A11, RHOBTB3, HNRNPU, TSPAN13, COL1A1, HMGCS1, RICTOR, H1-2, CXCL6, SVEP1, TIMP1, CD55, RYBP, ENC1, LPAR1, MSANTD3, ERRFI1, HMGA1, VIM, TRIP12, RBFOX2, MYDGF, HILPDA, TOR1AIP1, PIM3, HIF1A, FBN1, SOD3, BTF3L4, MT-ND3, COL6A3, IFI16, HLA-E, P4HA1, TNFAIP6, SLFN5, TMED9, TGFB1, BNIP3, PLCB1, MAT2B, BTG1, CYGB, RPL23A, SLC7A1, NNMT, CDC42EP1, BHLHE40, CXCL12, STARD4, FKBP10, SQLE, RDH10, TM4SF1, TIMP3, OGA, DKK3, MDK, NREP, LRRC32, EEA1, TMSB4X, ADD3, DNAJA1, PAPPA, SPINT2, STC1, GJA1, C12orf75, ABHD4, ALPK2, DYNLT1, CNOT8, ALDH9A1, RRBP1, GNAS, PSMC2, PRPF40A, NIBAN1, TPT1, EMILIN1, DIPK2A, RPL30, MYO9B, RPL17, IFIT3, EPAS1, TIMMDC1, COMT, OST4, CD9, CYP1B1, S100A6, MIMS2, EIF5, ZFP36L2, ALDH1L2, PERP, PPP3CA, CDC25B, CXCL8, NINJ1, CBX5, POFUT2, MRPL3, STAT3, SMS, PGK1, ALDOC, TASOR, ANKRD17, GPRC5A, SSC5D, EIF3J, RPS27, EIF4H, MT-CYB, FSTL3, DAP, KANK2, HS2ST1, ASNS, METTL26, HLA-A, ARHGAP1, YWHAB, SLC2A3, WDR82, FDFT1, LARS1, TMEM127, KCNE4, TOMM7, MAP2K1, ECM1, PHLDB1, PEG10, VPS25, PDGFRA, ZNF652, GAPDH, LRRC17, SPAG7, HGF, CCNI, SLC35A4, TPM1, ADGRL2, LOXL4, MN1, CDKN2B, PHF14, CRIP2, NGLY1, GUK1, RAB8B, INSIG2, EMP3, MINDY2, COL4A2, LASP1, MXI1, ZMYND11, STAT6, FGF7, MXRA8, ZMAT3, GPI, ADGRA2, SYNPO2, MFAP2, PCDH18, PSMD1, DDX5, SERPING1, MXRA7, ANK3, DDIT4, DBI, CLK1, MFAP4, HLA-C, TMX4, PEA15, TRIP11, SLC38A10, RAB10, RHOA, MLXIP, BCL6, TAF1D, PDE1A, PFKP, SMARCE1, PALLD, PDK1, SLC3A2, RPL37, CCAR1, CTDSP1, TUBA4A, SMARCA4, RPL35, SEPHS2, GASK1B, EPRS1, MME, KRT8, PHLDA2, LOX, CCT2, DPYSL3, MT2A, PLEKHA5, DCLK2, TRIB3, RPS15, HSD11B1, P3H4, HGSNAT, COL5A1, ADAM9, CTSB, KLHDC3, MAFF, SAMD9, WSB1, SERF2, RNF220, OLFML3, DPP4, CLDN11, CHD4, ADAR, MAP1LC3B, HK2, FTH1, TFF3, PSD3, RNASE4, CAMK2N1, NUP58, MMP1, ADAM12, ERO1A, SH3BGRL3, SMAP1, ARLN, OSBPL8, LGALS1, HNRNPAB, COL3A1, GLIPR1, SAMD9L, MGLL, PSMA6, UBE3A, CRISPLD2, CCND1, PTPRF, ENO2, IGFBP6, UBE2R2, IER3, SLC6A8, BAZ2A, CXCL1, IDI1, HEG1, SELENOW, ITGB1, ANXA11, PRELP, PTTG1IP, EIF4G2, CAMK2D, ADAMTS5, RND3, CYP51A1, APLP2, RPL12, C3, RPL27A, PGAM1, STAT1, FAM162A, JMJD6, PPDPF, ADH1B, H1-10, WARS1, FAM219A, SOX4, CTDSP2, CEP152, FZD2, CHCHD2, CYB5R3, ALKBH5, APOL6, TMSB10, EFNA5, TWIST2, IER2, PDE1C, MAP1A, VKORC1, SLC16A3, KIF1C, SLC2A1, GLT8D2, ANGPTL2, BCAT1, WDR45B, TXNRD1, RPL32, VDAC2, KCMF1, FKBP1A, LMAN1, MARVELD1, TRPS1, PCDH7, ROBO1, KLF4, TPST1, KDELR1, C7, TP53, IGFBP5, GADD45A, TRIOBP, USP22, NUCKS1, VCAN, SERPINF1, TRANK1, PXN, RBPMS, COL12A1, CALU, MTHFD2, SPDL1, SLC5A3, SRP54, NFKBIZ, VASN, MASP1, SLC6A6, CSNK1A1, STMP1, HHLA2, ANTXR2, LEPROT, SSB, TPM2, NFIB, ABCA9, MT-CO1, COX8A, VDAC1, LYZ, BNIP3L, HSPA8, PNISR, SLC38A1, NOP56, PPIC, PHLDA1, CDH2, C1S, NDRG1, ATP2B4, SFRP1, MYO10, BASP1, UGCG, RNF126, TCEA1, KDELR3, SESN2, TINAGL1, UBA52, P4HA2, MLLT1, TPI1, ABCA8, SERBP1, RNF213, PTGIS, MAN2A1, EIF1B, TMEM43, SYNCRIP, MIMS1, GOLGB1, SPTSSA, PRKDC, PRRC2B, RPS9, PSMA4, TADA3, ZCCHC24, ZBTB20, MAFG, METRNL, CDKN1A, ATP13A3, RPL37A, ADM, XPOT, PSME3, FAM13A, SEMA3C, CAPRIN1, LPP, MFAP5, TIMM8B, CDC42BPA, PPP1R11, KPNB1, CBX6, CRADD, HNRNPK, MYADM, IL32, SEC61G, TNFRSF11B, CSRNP1, EGR1, COL4A1, RPS29, HSPA9, C11orf58, HMCN1, CKS2, TMT1A, FOS, PYCR1, POSTN, SIAH2, AP3S1, BCAR1, TMEM158, DIO2, GOLT1B, RAB31, GOPC, CRABP2, GSDMB, PPCS, CLEC2B, CDK4, CST3, MAN1A1, TWSG1, CREBBP, HMGB1, DST, NRP1, RCN3, RAB3B, CSTB, RPL39, ADAMTS1, KCNMA1, SYT1, CALM2, LDHA, TLE4, PCK2, ITGA11, TBC1D5, BTAF1, RPL36, ACVR2A, VEGFA, TFF2, MMP24OS, ISCU, HMOX1, GBE1, BCHE, CCPG1, RPS21, FAM32A, CEMIP, C11orf96, TGFBI, ERAP2, PXDN, PBRM1, TMEM106B, COL14A1, TNFAIP2, IGFBP7, IL1R1, IGF1, PRICKLE2, SPRED1, CREB3L1, SEC24A, IL6ST, MT-CO3, ZBTB38, COL1A2, SPRY1, PHF20L1, FAM20A, SEL1L, PLOD2, DNAJC10, SERPINE1, ARPC5, COL16A1, TSC22D1, CA12, LURAP1L, RPL29, S100A10, NBN, UBR4, EI24, XPO1, VEZF1, S100A4, EID1, SYNE1, ZBTB43, HLA-B, PFN1, PHGDH, SMTN, BTG3, ANGPTL1, ANKRD11, MT-CO2, APEX1, ST3GAL1, ATP1B3, ARHGEF2, COPS2, CFB, ATXN7L3B, RPL18A, NUCLEOLIN, NFE2L1, RBMS1, CCL7, PPP1R18, JUN, PTGS1, PLPP3, RAB27B, LAMA2, RPS11, LMO4, SNAI2, PSMB8, EIF2S2, KCTD20, PATL1, SOCS3, OSMR, TUBA1A, LOXL1, IARS1, PDHB, FUT8, STXBP5, PFKFB3, TNFRSF1A, BPTF, RAB11FIP5, PHLDA3, PKD2, SETX, EIF1, GOLGA4, XAF1, CCDC80, MDM2, ATP2A2, KLHL5, EDIL3, BNC2, SNX17, GPX8, CXCL3, FXYD5, UNC5B, ARPC1B, C6orf89, SLC1A5, SPARC, RPS28, CLK3, PTGS2, VAMP2, TNPO1, IFRD1, ALDOA, LAMC1, RBPJ, GDI1, HNRNPR, HMGA2, PLAT, PLOD1, SPOCK1, PKDCC, ANKRD12, DTX3L, MSMO1, HSPD1, VCAM1, PGRMC2, PLAUR, PDZRN3, FAS, C6orf62, MICA, MEIS1, FOSB, ZNF503, RPLP2, PDGFRB, JADE1, NT5E, ELL2, LRRFIP1, CNP, MARCKSL1, NAV1, SH3D19, ARID5B, CLTC, SCD, CDH11, C1R, TAGLN, POLR2F, PAG1, PSAT1, RPL28, ABL2, PFDN5, CHMP1B, ITGB8, RAD50, PDE4DIP, RNF145, LOXL2, H3-3B, TFPI2, MAPKAP1, SFPQ, LDLR, WNT5A, PHF1, GPATCH8, MED1, SERPINE2, PSMB6, ADH5, HUWE1, F3, ZKSCAN1, TWIST1, INSIG1, SNX3, ENG, PKM, CTSK, SERPINH1, FLRT2, TGM2, CCT5, CD44, NFIA, PBX1, PTP4A2

Column: Table_2.xlsx-DEG_Cluster5_caf-GENES
Caption: Click here for additional data file
Genes (731): TIPARP, PERP, RBPMS, TUBA1B, THY1, AHR, CAVIN3, BDKRB1, RBMX, NFKBIA, PRRC2C, SOX4, PIK3C2A, DHRS3, DST, SQLE, OST4, FOXP1, SRP72, GRINA, ROCK2, CD151, STX4, UCHL1, YTHDF3, SCARA3, SETD5, HP1BP3, PPP4R2, ZBTB38, ETS1, TXNIP, ANXA5, MSL1, MTSS1, ABL2, MFAP4, S100A6, C12orf75, SMTN, AFF4, SCD, CBLB, VASN, PAPPA, ITGA5, KLF4, YTHDC1, IL6, RPL23A, HIC1, HK2, NR2F2, S100A11, NFE2L2, CYP51A1, DDX3Y, MPHOSPH8, CYB5R3, IRF1, PICALM, CLN8, OGA, STMN1, TBX3, ANKRD11, PPIA, CDC42EP4, KLHDC3, EML4, RPL10A, GOLGA4, ZRANB2, SPRED1, ATP13A3, STK17A, SASH1, MKNK2, RPL36, HHLA2, MBNL2, SERTAD2, MLLT6, FDFT1, DKK3, ITPRIP, TAF10, MMP1, PTPN11, TPR, H1-10, KIF1C, PNISR, STAT3, IGFBP7, MAP4, KRT10, CSNK1A1, LOXL2, LPP, HILPDA, PDGFRA, COPB1, SLC7A11, SERPINE1, MGLL, CCN1, CHD9, COL4A1, SYNE1, VCP, S1PR2, SRRM2, FOSB, RHOG, NME4, KPNB1, COL14A1, AHCYL1, RPS12, RARS1, NUFIP2, SPAG7, GLRX, IFIT3, PDHB, PGRMC2, KLF6, CEBPB, RPS8, CD59, WIPF2, RBM3, NR1D1, UGCG, RRBP1, WAC, RPS13, UBE2R2, MEDAG, SIAH2, ZFAND3, KCNE4, RPS19, SLC3A2, EEF1G, CDK5RAP3, KMT2C, BNC2, CXCL1, RNMT, IFITM2, EMP1, LOX, BNIP3, H1-0, IQGAP1, TENT5A, ABL1, PHIP, UBR4, PALLD, THBS1, SNX9, UBA52, PEA15, SPAG9, CGGBP1, GOLGA2, LASP1, NR3C1, MYADM, PDS5B, UBE2S, RPL32, PON2, SOD2, COL5A1, AP3S1, KMT2A, CXCL2, PPP2R5E, COL1A1, PLAU, SMIM15, VEGFA, DSTN, SLC5A3, RPS20, CKS1B, RPL31, RAB13, TRAM2, RPS6, EIF4A3, RPS23, RPL18A, HLA-E, PTK2, HSPA9, MIDN, ZFP36L2, FGFR1, TBCB, RPLP2, ZFP36, MEIS1, TPM2, FOXO3, TNPO1, RPL30, ITGBL1, TUBA1A, RBM5, CDK2AP1, STC2, NENF, MXRA7, TPGS2, LZTS2, RBFOX2, PRRC2B, RPS4X, UBAP1, SCP2, BRD4, PPDPF, PEBP1, PLEKHA5, METRNL, NOLC1, TPM3, RAB1A, PLEKHA2, RPS6KA2, CCN2, RANBP1, CHMP1B, GJA1, HNRNPU, USP22, RELA, RRAGC, RPS10, RPL15, MAP3K2, LRP1, SON, ANKRD10, CNP, TRIP10, NPEPPS, TFG, RPL29, IST1, EIF1, MFAP2, ELK3, DDIT4, HIGD1A, BCAR1, SLK, TRPS1, ADD3, YPEL3, HM13, MSRB3, PHLDA2, PSMA6, CFB, G3BP2, CNOT8, GADD45B, H1-2, DLC1, HSPA5, NINJ1, EIF5, FRMD6, RIPK2, PRDX2, HNRNPK, SELENOF, GUK1, EIF4H, CFL1, TIMP1, DYNLT3, ALDOC, PGM2L1, RALA, TSPO, PXN, CCAR1, CRIP2, TCEAL9, AMOTL2, GABARAPL1, PTMS, COL6A2, RPS29, ARHGEF2, DRAM1, TMEM165, C1R, RO60, MAPRE2, TMEM230, SKP1, COX6A1, UBE2I, XIAP, TMEM158, PCDH7, TRIM25, FKBP1A, ATXN2, STXBP5, SULF1, RSU1, CELF1, SEC31A, FXYD5, NAMPT, SPRY1, CSGALNACT2, KDM5B, CHD4, SQSTM1, STAG2, PHF3, TANC2, RBM25, NNMT, CNOT2, MAN2A1, LMO4, GPX1, DTWD1, CEBPD, DDX5, NOTCH2, CMIP, DCTN1, YKT6, CCNL2, CCDC80, DDIT3, PJA2, NFKBIZ, MXI1, ZKSCAN1, LATS1, OSMR, ZNF503, PKDCC, PSMC6, TWIST1, MKRN1, ATN1, SERINC2, CMPK1, PRPF8, PRDX3, CAMK2D, CBX6, NEK7, VEZF1, TM7SF3, PDGFRB, EEF1D, MAP1B, MSMO1, CREBRF, UBE3A, MFAP5, ADM, POLR2B, LGALS1, PTBP1, SRSF11, DIPK2A, RAB14, TNFRSF1A, ODF2L, HNRNPR, COPS2, GCC2, FAM162A, GFPT1, BTAF1, TSC22D1, PHC2, RPS15, LUC7L3, TRIB3, ZC3H11A, HSPB6, UNC5B, UBC, ARPC1B, TPT1, ZNF471, NIBAN2, TAGLN, ZEB1, AAK1, PDE4DIP, COL8A1, UQCR11, CRKL, PNRC1, MORF4L2, ARID4B, ZNF652, TPM4, IFI16, HGS, NKTR, RPS27A, PPP2CA, LAMB1, CEP152, PXDN, NFATC4, NCOR1, INHBA, HDAC2, RHOA, ANXA2, S100A10, MYL9, MARCKS, EPRS1, LBH, CAPRIN1, MAPK3, NDRG1, PAFAH1B1, CLTC, PSMD11, DDX17, CRTAP, USP34, RYBP, BPTF, ADAM17, MAFG, PARVA, KIF1B, ATRX, SYNRG, RND3, COX8A, RPL41, LRRC32, PSMD7, MAGED2, LMAN1, RPS21, LRRFIP1, HINT1, P4HA2, TIMP3, SLC2A3, COL16A1, SLC16A3, SESTD1, ARL8B, SPTBN1, ANK3, CAPNS1, TUG1, SFRP1, HOOK3, CAVIN1, GATAD1, SELENOW, IL33, BBLN, C1S, YWHAG, KLF9, ATP2B1, PTX3, USP47, RPS9, TMF1, CLK1, RPS5, CAPN1, TXN, FERMT2, RPS17, TPBG, PHLDA1, SLC38A2, ZFP36L1, SERPINH1, SLC39A14, BSG, PKM, RPL38, WDR45B, ZFAND5, COL6A3, RNF145, DGKH, ANXA6, EPN1, CD248, ABCA1, SSC5D, MLLT1, ENO2, SLC6A6, ARGLU1, BCL9L, RPL39, TAGLN2, PDLIM4, EIF2S2, SYPL1, MT2A, PRICKLE2, MKLN1, CA12, HLA-A, BASP1, SRRM1, RSL24D1, NFIL3, POLR2L, RPS28, IRF2BP2, SUMO3, ACTB, SOCS5, AHNAK, GNG11, NR4A1, ANKRD17, FNDC3B, BRI3, ERRFI1, ARHGDIA, RHBDF1, FAM13A, VAPA, TFPI2, GASK1B, PTGS2, PUM1, UBE2D3, ATP6V1F, RPS11, DAXX, DBI, PAG1, LIF, PPP1R15A, MGAT1, TPST1, PPP2R2A, CHMP2B, BCL6, SESN2, DHX15, NBDY, BCAT1, RBBP6, NAV1, NPR3, ANKRD12, FGF7, C11orf96, BTG1, PFKFB3, SV2A, MYL12B, FBN1, SERF2, PRP4K, DAB2, RPL26, PIAS1, PHF1, ITGA3, ID2, ASH1L, CFLAR, CHCHD2, KDM2A, DUSP6, LDLR, ELL2, DYNC1LI2, UBB, CDKN1A, FMOD, DNAJB9, H3-3B, PNPLA8, RPL37A, EIF4A2, STARD4, HERPUD1, FGF2, FBXO32, YBX1, IGFBP6, RICTOR, ARID5B, RBPJ, MYL12A, KLF7, NRP1, MPV17, COL12A1, IFITM3, MCL1, ATF4, COL4A2, WSB1, CAV2, HEG1, COX4I1, SEC24D, TARS1, TGFBR3, SH3BGRL3, RPL12, DAP, CSRP2, MAP4K4, ADGRA2, TMSB4X, BHLHE40, ERO1A, TNFAIP3, NFAT5, MLXIP, IFRD1, RPL28, CCND1, PSMD12, HPCAL1, PIM3, RPL23, VIM, HNRNPH1, VMP1, MRPS6, IER3, RBMS1, XBP1, ARHGDIB, THBS2, OAZ1, TNFRSF10B, RPS2, PGM3, ZBTB7A, SERP1, SLC38A1, RBM39, BRD2, HMGA1, JUN, PRSS23, COXFA4, ARL4C, CALM3, LDHA, SF3B1, TMX4, ASAP1, TLE5, RHOC, DDAH2, ZFHX3, CXCL8, USP3, WBP1L, CST3, JMJD1C, PLAC9, MAP1LC3B, SLC25A39, GATA6, HAND2, FNBP4, P4HA1, PSD3, RPL27A, RPL35, CNTNAP1, PLCB1, HMGN2, SLC25A37, USP9X, PSAT1, BAZ1A, ZBTB20, ADAMTS1, MMP24OS, RPL35A, EGR1, FOS, CAPN2, CSRP1, PLIN2, MTDH, LAMB2, OSBPL8, GNAS, MARCHF6, SCFD1, SNRPB2, KDSR, CBX4, NDUFAF3, NT5E, WDR1, RPLP1, SH3BGRL, COL3A1, MAPKAPK2, PRRC1, INSIG1, ACSL3
